Source: Rummagene, which extracts columns of genes from supplementary tables. Genes are given as human symbols even where the study used another organism, and not in the table's order.

Genes (1050): CHD5, COL27A1, LRRC7, VILL, EPHB2, WNT7B, CACNB4, SPRYD3, TTC16, PMP22, CFAP92, RALYL, MATN1, MEIOC, L3MBTL3, SSH3, FOXO6, IL27RA, CXCL16, FXYD6, PAPPA, MOCOS, PTPRE, TMEM51, HCAR2, MICAL2, PMAIP1, NFASC, IL6R, MAMLD1, INO80B, TDRD7, SLC45A1, MET, NPTX1, CA12, FAM163B, PRKCB, DAPK2, C4orf50, PLPP3, PSD, ERFL, TRABD2A, RBMS3, SYCP2, DBNDD2, BARX2, RHCG, ARRDC4, CCNO, P2RX6, C1orf105, LAMC3, MLKL, VWA5A, HSD11B2, PPP2R2C, SPATS2L, VPS16, GRID1, MGLL, NCOA3, CHST11, ACE, MDFIC, OGFRL1, ANKRD18A, HPCAL4, SFRP1, ZNF892, NPAS2, PDLIM1, PLIN1, KRT18, YPEL2, GRM4, PLBD1, PSD4, CALN1, CHST8, MTTP, TTLL6, SPATA20, ASIP, NNT, ADGRE2, NR2C2AP, SMCO2, SLC30A1, TBR1, ADGRG6, PRKD1, FABP5, MMP13, RNF125, POU6F1, AK4, PCOLCE2, WIF1, CTSA, PRKCA, ALDH3B1, B3GNT7, P2RX5, FGF10, NEK11, SMKR1, MCC, DLX3, OSGIN2, TMEM79, LDAF1, CD55, ABLIM1, SNAI1, FBXO32, ARHGEF33, KCNJ11, NFATC1, CHMP4C, SMYD3, KIF26B, TFCP2L1, TLE2, HOXC10, ESAM, ZNF469, RMDN2, CARMIL1, HSPA4L, MAP3K21, TMX4, FAM20C, MAP3K6, MAP3K7CL, PHOSPHO1, NFIB, PCDHGB6, ITPR1, ENHO, ANGPT1, SYTL2, TAF4B, PDE2A, TSHZ3, DEPTOR, SATB2, ERBB3, SLC22A15, CLDN16, GDPD5, ATOH8, GPRC5B, LHX6, CCDC148, MAP3K5, SH2B2, SLC19A3, EFEMP1, TTC6, IFI44, IFI44L, MAFA, SLC5A4, IL12RB2, ANKMY2, CCDC149, HES2, ACSS1, KANK1, HTR7, USP43, ARFGEF3, MEOX2, COL12A1, GPR37, MAP9, MYCL, CREG2, SERINC2, HOXC11, CYBRD1, RAPGEF4, PUS7L, OPN5, PPP1R16B, KCNK6, SALL1, CRYBG3, LAMP3, CD226, CLEC18B, MMP1, PAG1, LONRF2, DENND2A, NPTX2, SLC41A2, AHCY, CLIC3, ITPR3, RIPPLY3, NHSL1, MRAP2, PTPN21, PTPN6, OLFM1, S100A6, NRG1, SIK1, BATF3, ZNF703, SULF2, NPPC, WDR72, CYP2S1, SOX7, JAM2, GJA3, EPHA10, BHLHA15, SEL1L3, PSD2, TFAP2E, SGCA, ANTXR1, ATXN3L, SYT7, LINGO1, SLC24A4, PCDHAC2, RCN3, INKA1, CTSH, TXNIP, CHST15, GPR176, TNFRSF21, LURAP1L, C1QL4, PDE6A, PERP, ANO1, TMEM221, SMARCD3, ALPK3, DNAAF4, ROR1, HIPK2, ECEL1, SEMA3G, MSRA, CDC42EP3, ST3GAL1, MORC4, HES7, PRRT4, NOS2, ALPL, LRATD2, MYLIP, ZMYND10, RAB9A, UNC93B1, PLP2, ADGRF4, PDIA2, PCDHGA10, ANKH, DUSP2, FERMT1, GDF7, P4HA2, CTNNA3, MYO5B, HSPA12A, SHISAL1, SLC1A1, UBE2Q2, ZYG11A, RELL1, CASP10, AR, INHBA, VEGFC, CD36, ZCCHC12, CDO1, ANKRD29, SYT12, ADAMTS17, CSRP1, ADAP2, SLC22A31, ULBP1, GUCY1A1, CNTF, LGI2, DEF6, LIPA, HYLS1, PLA2G3, EOMES, SYPL2, MTSS1, TMEM52, AGO2, FAM110A, PDGFA, CFHR1, CC2D2A, SLC9A2, SP6, EPHA6, CACNA1H, HCAR3, TMEM86A, EFCC1, PRNP, AKAP19, HOPX, PCDH10, CTSZ, MYO5A, ZNF804A, CRACR2B, CFAP263, AKR1C3, AKR1C1, ATP4A, METRNL, KLF4, RIMBP3, ARHGAP31, CPEB2, SGK3, NOTUM, SH3KBP1, TOX2, ADISSP, VSTM4, IQUB, PODXL2, SMC1B, SMPDL3A, TNFRSF19, EEF1D, DECR1, CNNM2, ASPHD2, NPFFR2, PLEKHN1, MSH4, CORO6, GIMD1, NDRG1, IL1R1, FAM9C, LRRK1, EIF4EBP3, IGFBP7, MMP3, ATP1B1, SCD5, IGFBP6, BMAL2, TSLP, SPINK1, NKX1-2, HIVEP3, PLIN5, ATP8B3, HERC5, TNFRSF8, DAZL, LOC102724428, LAMA3, ABCC8, CYP27B1, EGR3, GPR137B, TSPAN13, PHACTR3, TBX21, MID1, VASH2, SLC4A11, COL3A1, SMPDL3B, FGD5, PRPS2, LARGE1, HTRA4, CLDN11, UBASH3B, CAMK4, TTPA, COL14A1, SLC4A4, CRIP2, AKR1C2, TGFB3, DDRGK1, KCP, PKP2, DLK2, PFKP, CA13, SERPINB8, ARHGAP20, FAM110B, TLR7, NLRP11, GPRASP2, TIMP1, FNDC4, MDK, SERINC5, BMP7, SPATA13, GNAL, BEGAIN, GPR27, ELL3, FOXA1, COL11A1, NT5C2, CISH, PTCHD4, AGPAT3, SHROOM2, OTUD1, TLR8, PATE2, TAOK3, NIBAN1, DKK1, ZNF365, SFXN3, HID1, MFSD2A, SORBS1, DOC2A, ATP10A, TMEM98, PCDH18, STAMBPL1, HIC1, SCN5A, KCNQ4, GLMP, PYGL, DOCK5, CFTR, FOXD2, FAM111A, MCIDAS, OR2W3, FOXO1, NAV1, SOSTDC1, ZFYVE28, CHRM4, GASK1B, VDR, FAM174B, EPHX2, TMEM163, CA7, SLC9A9, ITGA6, CXADR, KLC3, EEF1A2, ST3GAL5, EFCAB5, KAT2B, DOP1B, HEBP2, FAM184A, HTRA1, STOX2, SPEF1, TMSB4X, GBX2, TBC1D20, RIPPLY2, ARHGAP23, RAPGEF3, GNAT3, ZNF157, SYNE3, DMKN, LARGE2, LIN7A, MAP2K3, GPD1, LOC102723996, PTPN3, GATA2, KCNH4, NKX2-5, CFAP90, CDH15, AGR2, STK32B, HTR6, PCDHB7, SMIM22, PIK3AP1, WSCD1, LMX1B, KITLG, ALDH1A1, FAM124A, ABHD15, FAS, RIPK2, ACTR5, UTF1, SH2D3A, ANG, GAB3, CDC25B, TMEM64, DNAJC12, STOM, TFR2, KCTD12, MAN1C1, NR2F2, GUCY1B1, ARNT2, MCOLN3, DCAF12L2, KLF7, ZFP91, PARD3B, GABPB2, TBX6, ELL2, ELAPOR2, TNFRSF11B, RNF212, CABYR, OSTF1, FMN2, EGR1, CFAP46, AKAP12, KCNIP3, KCNC4, MCOLN2, MOK, SPCS3, MMP17, PLPP2, TBX20, SPON2, HOXB13, SHTN1, NPAS1, IGSF9B, CNRIP1, SAT1, SEPTIN3, ADD2, MCUB, SLCO5A1, RTTN, TACR2, PTRH1, DMBX1, GPC4, SLC35D3, DTX4, SRGAP1, PLAAT3, CDX2, GLDC, DAAM2, STXBP6, KCNH3, GRIN2B, FAM114A1, ACSL1, TBC1D30, MMP10, CADM2, ARHGEF3, TCIRG1, ABRACL, RLIG1, TRIM72, RUNX3, TMEM38A, DNAJC6, LPAR3, VGLL3, ITPKB, TBXAS1, NEK10, HSF2BP, TRABD2B, TOP1MT, COMP, FGFR2, NUTM1, A4GALT, FGF1, C1D, ISM1, FAT4, ENTPD2, C3, PPIC, TPBGL, AZI2, HSPB1, POU1F1, PLD1, CTH, ADORA1, IMPDH1, PCDHB5, FGD4, CYP26B1, TRIM58, TUBB8B, FXYD5, MEGF11, SOX8, GLYATL2, SLIT1, DAGLA, GFUS, SLC52A3, HS6ST2, GRK5, MATK, SH3RF3, PALM2AKAP2, PLEKHF2, CCDC74A, DYNLRB1, PAPSS2, CCDC163, GABRQ, HTN1, TAFA5, SPINT2, ANKRD33B, BMP2, TNFSF14, GABRD, NSMAF, ARHGAP26, CABLES1, SYN1, SLC2A6, RASSF2, DKK2, SLC39A4, NKX3-1, OR5B12, GALNT16, SPOCK1, PKIB, MMP16, PAQR5, SSH2, ADCK5, HOXC12, ELF4, MB21D2, PRDM16, SUGCT, MYZAP, CCNE2, PRDM6, TOR1B, EPB41L4A, RTN4RL2, LRRC73, OSR1, SLC9A7, BOP1, AOPEP, HECA, ZC3H12C, IL33, FOXA3, ALDH1A3, FZD8, CFAP77, CLMN, ADGRL3, ETV2, TANK, DLX4, DPYSL3, MEOX1, CHST6, SEMA3C, NFATC2, ARG2, IGSF11, CCDC3, CALB1, LDOC1, GNAI1, PCDHGA4, CD9, TTC39C, GREM2, MOCS1, SMAGP, TNNC2, AIF1L, ARHGAP42, LEMD3, TESC, GPR4, SHB, TUBB2A, FRMPD1, BIRC3, WNT10B, TRIM46, WLS, FDX1, EPHA8, ECHDC2, TP53INP2, MSX2, LRRCC1, AGTR1, SEMA7A, ADGRD2, TMCO4, F12, JAK1, SLC51B, ATP1A3, GAS7, HSD3B7, NEURL1, USH1G, GLRB, IRS2, DUSP9, SERPINB2, SPMIP4, GCG, NKX2-3, ADORA2B, NKAIN1, ZHX2, COL16A1, FRMD8, DNAAF11, SNX16, GMPR, CCPG1, PCNX2, CARNS1, TAGLN2, SHD, GALNT14, RIN3, RTKN2, SRRM3, PCDHB10, PREX1, TTLL7, NTN1, ITPR2, LPXN, GALNT17, DUSP6, JUN, ZBTB41, CCDC69, KIFC2, RHAG, NAAA, CFAP47, KNDC1, ASZ1, TLL2, MAP3K15, SH3GL2, TAFA4, SLITRK5, SMOX, DYNC2H1, STEAP3, PRPH2, LIMCH1, DCLK2, CLDN23, PACSIN1, FILIP1, OTOP2, ALOX12B, TRIB2, ETS2, ARRDC2, SIRT1, IMPG1, ADAMTS15, TMEFF2, FGD3, TMEM151A, PMEPA1, SSTR5, CD70, C1QTNF1, TP73, TMEM88, GABRA5, TLE1, EML6, SLC16A12, NOG, KCNG3, MNX1, DOK6, KIAA0319, KHDRBS3, PLIN2, HSD17B1, MMP12, GPRC5A, PODXL, KLHDC7B, STXBP2, ZDHHC23, IL10RA, ITPA, ADGRB1, TMEM26, SLC39A11, DDN, RAB27A, RET, SLC35E4, LGI4, PRPH, NOA1, FOXE1, CCDC188, ROR2, RFTN1, ITGB3, EID3, CD74, POU2AF3, TAFA1, LSAMP, CDK14, FBXL16, HMX1, HSPA12B, RHOV, UNC13C, ZDHHC19, ICOSLG, PLXND1, RASD2, KIF5C, KIF7, TSPAN9, ALCAM, ANKRD34B, COL23A1, SHISA4, CFAP65, TYRP1, CDHR1, PLCB1, PROC, CDH23, HTR1F, VWA5B2, KLHL29, IGDCC4, USH1C, SFMBT2, GIMAP8, TMEM225B, CDC50A, C6orf141, IRAK4, PLCG2, BAIAP3, TCF15, TTYH2, GABBR2, CCDC171, C14orf132, PIERCE2, JAKMIP1, IL17RD, LHX2, WNT5B, LRRC4C, CAMK2N1, FAM81A, FAM111B, TMEM178B, CTNND1, FAM78B, MYORG, DPP4, SACS, DCAF4, C7, EVPL, SHISA8, PTGER3, PDGFC, NMU, FUT4, TRNP1, HLX, FBN1, EDA, RTN4R, GOLGA1, ATP2A3, GPD1L, BARX1, PCDH17, ANKRD13B, PNPLA5, MAMSTR, APOBEC3B, PPARG, WASHC5, CYP4F2, KCNQ3, DYNLT3, ASIC5, TAF7L, UST, FRRS1L, RNF24, CITED2, CHRD, CNIH3, SLC4A10, MYO6, OSGIN1, GALC, SLC27A2, KIF26A, KCNG1, ARL4A, NECTIN1, IL13RA2, CCDC102B, LIFR, ZNF563, TMEM184A, STAB1, SMOC1, HOXC13, EIF3CL, BRME1, ANKRD44, LFNG, SGMS2, FSTL3, KANK3, PTGES, PAX1, SYN2, SH3BP5, SPAG1, PLK5, SACK1H, EPB41L4B, CLDN1, HSF2, CBLN2, LMCD1, ASTL, KLF2, CFAP20DC, CAMK2B, TPD52, COBL, ADAMTS2, CPT1A, MAL2, ABCG4, CPAMD8, PCDHGB1, AHNAK, ARC, TRIM7, ARHGAP22, ZNF704, SYT17, ADCY8, GCOM1, BACE2, CSPG5, SOST, DDC, FOXF2, PLK2, GALNT18, CDH18, VSTM2L, KDELR3, SLC30A3, NRXN2, FMO5, NUMBL, TWIST2, EGR2, PLEKHA7, MANEAL, MTMR11, LRRTM3, HPSE, DENND1B, AMIGO2, SGCG, SOWAHA, IGFBP4, LGI3, CMPK2, GGH, RNF144A, TEC, SDK2, JAG2, KAZN, SEMA3D, ZNF367, CACHD1, SPHK1, SLC23A3, PRSS51, KBTBD8, TDRD3
Column: pone.0318740.s004.xlsx-Upregulated_genes-Gene_ID

Genes (1050): SH3KBP1, TMEM151A, NT5C2, LHX2, RUNX3, KIF26B, HCAR3, SSTR5, CTNNA3, HOPX, MYCL, HERC5, NUMBL, TWIST2, EIF3CL, TTC39C, CD36, NNT, SORBS1, GDF7, SMCO2, CARMIL1, MATK, PTPN3, ST3GAL1, PALM2AKAP2, PAG1, SSH3, MMP17, YPEL2, SMIM22, SPCS3, KNDC1, PKIB, UST, COL23A1, RHCG, DAZL, LIFR, KITLG, GPRASP2, MYO5B, CCDC148, GABRA5, CD70, SH3GL2, PAPSS2, TLR8, TRIM72, MAN1C1, SLC9A7, TMEM38A, HOXB13, LAMP3, CYP27B1, DLK2, BIRC3, HTRA4, TMEM225B, FAM163B, LGI2, SYTL2, GAB3, STXBP2, IL13RA2, WLS, PLEKHN1, DLX3, MOCOS, SALL1, CADM2, SLC4A4, HSF2, OSR1, PTGES, SLC35E4, LOC102724428, SYT17, SYN2, MOK, PCDHGB1, FGF10, LONRF2, TBC1D30, ADD2, EGR3, CA13, PDE6A, EEF1A2, TMEM88, SYT12, PLIN1, EIF4EBP3, PHOSPHO1, DNAAF11, HEBP2, GPR137B, TTYH2, SIK1, TBC1D20, ENHO, DNAJC12, COL11A1, IGFBP6, C4orf50, RTN4R, SLC22A15, ITPR1, SHISA8, SLCO5A1, KLF7, TMEM64, ARG2, FGD5, CREG2, FGF1, TMEFF2, DYNC2H1, LOC102723996, KCNIP3, RBMS3, DDRGK1, JAK1, MID1, LGI3, SYT7, OGFRL1, TCIRG1, RNF125, CFTR, RIPK2, CHST6, PTCHD4, DEPTOR, RHOV, FAM9C, CRYBG3, OSTF1, RCN3, EID3, CPAMD8, CACNB4, CLDN23, ELL2, PTPN6, TP73, ANKRD34B, SACS, FAM124A, MMP13, SLC23A3, TDRD7, KCP, AKR1C2, ETV2, MMP12, SERINC5, SIRT1, EPHX2, EFEMP1, ABLIM1, AKR1C3, OR2W3, EPHB2, HIPK2, ARNT2, SEPTIN3, KRT18, SGCG, HSPB1, NMU, CHD5, PAX1, PRPH2, MSX2, CMPK2, DECR1, HLX, DUSP2, EFCAB5, LMCD1, WDR72, GLRB, SPOCK1, ARHGEF33, TNFRSF21, KIAA0319, HTR7, ZYG11A, RAB9A, GPR4, ACSL1, ARRDC4, MCIDAS, PLK5, SLC22A31, GALNT16, CASP10, PCDH18, LAMC3, CALB1, VGLL3, NBL1, IL17RD, ULBP1, SPATA20, ASIP, COL14A1, CHST11, SAT1, FNDC4, CTSH, SLC9A9, ANKH, RET, KBTBD8, C1QL4, ABCC8, SLC39A11, FAM78B, COL16A1, SLIT1, SMOC1, CFHR1, MYORG, MAP9, ANKRD18A, ZNF704, GABPB2, NTN1, C6orf141, FAM81A, PCDHB5, CTNND1, TNFRSF8, MCC, GAS7, CFAP46, SLC30A3, SMOX, PCDHAC2, SGK3, MAP3K6, CNRIP1, SMYD3, VSTM4, SNAI1, TRIM46, EPHA10, TMSB4X, GPR37, RIN3, GPD1, PPP2R2C, ESAM, ROR1, LIPA, MSRA, LHX6, GUCY1B1, DYNLT3, GNAL, KLF4, TANK, FOXO1, KAZN, TPBGL, TBXAS1, BARX2, PCOLCE2, IQUB, ARFGEF3, GNAI1, NFATC2, ABCG4, ATP10A, UBASH3B, ADCK5, IFI44, CACHD1, MAP3K21, CYBRD1, BOP1, VWA5A, DAAM2, PCDHGB6, TLE1, SPINT2, MMP16, MFSD2A, C1orf105, CTH, SPEF1, STK32B, LRRTM3, DNAJC6, CDHR1, DYNLRB1, MEOX2, ADAMTS2, PARD3B, PTPRE, RHAG, TMEM184A, PSD2, ZBTB41, OLFM1, GPC4, HSD17B1, SPMIP4, PLEKHA7, PLIN5, CAMK4, HSD11B2, KCNQ4, MSH4, ATP1A3, DCAF12L2, MMP3, FAM184A, ANKRD33B, PNPLA5, SPRYD3, BHLHA15, IGFBP7, SFRP1, ROR2, KLF2, NFIB, PYGL, CD9, ICOSLG, HMX1, NR2F2, ERBB3, EGR1, NPTX1, GLYATL2, SH3RF3, PROC, FAM20C, PACSIN1, CTSA, ATP4A, MAP2K3, ZNF804A, GABRD, NR2C2AP, HOXC12, GGH, PSD, CHST15, GMPR, TAFA5, SEL1L3, JAKMIP1, RIPPLY3, CCPG1, LRATD2, HTRA1, B3GNT7, RELL1, HIVEP3, OPN5, RIMBP3, CLDN11, SLC1A1, ZNF703, PERP, TNFRSF11B, RAPGEF4, IL10RA, ZC3H12C, GALNT14, PMP22, KCNG3, RALYL, CARNS1, LSAMP, MLKL, TSPAN9, KIF5C, ADISSP, PLAAT3, SHD, FAM111B, TGFB3, SERPINB8, NPAS2, USH1C, ARHGAP31, MAMLD1, NIBAN1, CLEC18B, RTTN, AGO2, LFNG, ADGRL3, ARHGAP20, TFCP2L1, APOBEC3B, EGR2, TXNIP, KLHDC7B, RAPGEF3, CCDC149, IGFBP4, RTN4RL2, SUGCT, NOG, MTSS1, GPRC5A, TBX6, TMEM178B, MCOLN2, DENND1B, PCDH10, NFASC, NKAIN1, SLC52A3, PLCB1, COL12A1, DBNDD2, GRK5, TMEM26, KHDRBS3, GALNT18, KAT2B, SLC9A2, SOX8, EOMES, CCDC163, PRNP, MMP1, ECEL1, ADGRE2, HSPA12A, TMEM163, TTC16, ETS2, CXADR, P2RX5, CDH15, ELL3, HSPA12B, AGR2, PRSS51, PDIA2, SCD5, BMP2, HSD3B7, OR5B12, SLC35D3, EPB41L4B, IRS2, SOWAHA, AR, DMBX1, CDO1, CCNE2, DLX4, ZNF563, NOS2, CXCL16, PTRH1, CRIP2, CA7, SULF2, FOXF2, ATOH8, STEAP3, PLPP3, CFAP263, TMCO4, NLRP11, HPCAL4, OSGIN1, TSLP, FOXA3, RASD2, FDX1, SNX16, GDPD5, PLEKHF2, BARX1, ASZ1, VDR, SLC4A10, WNT5B, BEGAIN, WNT10B, DOP1B, TTLL6, GATA2, JAM2, NOTUM, PCDHGA10, NPPC, MTMR11, FAM110B, FILIP1, S100A6, PLPP2, PRKD1, PIERCE2, LURAP1L, GLDC, FOXE1, FGFR2, ZDHHC23, FXYD5, PDGFC, NEURL1, PTPN21, USP43, ARHGAP42, HSF2BP, LDOC1, MYO5A, ANKRD44, SPAG1, SYPL2, UTF1, WIF1, PPP1R16B, ASTL, DAPK2, IL33, PUS7L, CYP2S1, TUBB8B, TPD52, OSGIN2, DOC2A, RLIG1, ARHGAP26, SPHK1, FOXA1, ASPHD2, TYRP1, DEF6, CFAP47, HOXC10, GUCY1A1, CISH, ATP8B3, SFMBT2, ALDH1A1, DUSP9, AOPEP, BMAL2, HS6ST2, GRID1, PLA2G3, ELAPOR2, CDX2, CLMN, CDC25B, INO80B, PRRT4, PCNX2, TNNC2, TUBB2A, ATP2A3, USH1G, BACE2, TBX20, TBX21, F12, FZD8, SYNE3, GALNT17, AGPAT3, ZCCHC12, CD226, TLE2, GIMD1, CCDC3, ZFP91, MGLL, C7, SLC45A1, RMDN2, ARC, DUSP6, ACTR5, MAP3K7CL, SRGAP1, COL27A1, KIF26A, NAAA, PLBD1, C14orf132, HSPA4L, EFCC1, ZNF157, NEK10, ARRDC2, FRMD8, RAB27A, PPARG, TMEM51, ARHGAP23, TESC, EVPL, BRME1, STXBP6, MYLIP, SLC30A1, TCF15, HCAR2, SLC5A4, SMAGP, CBLN2, HOXC11, MCOLN3, TMEM98, ANGPT1, SDK2, PLIN2, HID1, SEMA3C, KDELR3, ZHX2, PLCG2, MMP10, ASIC5, ZNF469, SPATS2L, ADAMTS17, UBE2Q2, ADORA1, PCDHB7, CHST8, SOST, KLHL29, DKK2, MAP3K5, VSTM2L, ANTXR1, GBX2, HECA, PAQR5, IL1R1, TMEM86A, GPRC5B, FRMPD1, ADGRG6, JAG2, SFXN3, SPINK1, LIMCH1, DPYSL3, PDLIM1, AIF1L, NOA1, SLC4A11, NEK11, POU2AF3, HOXC13, COL3A1, LDAF1, RNF212, TMEM52, FAM110A, CDH18, TAGLN2, IMPG1, PCDH17, CABLES1, C3, SRRM3, ITPKB, SLC2A6, ADORA2B, ACE, STAMBPL1, CITED2, LAMA3, CCDC171, ARL4A, ITGA6, ADGRB1, AKAP19, MAFA, CC2D2A, SMKR1, PRDM16, CALN1, SSH2, CFAP20DC, CAMK2B, SEMA3D, ANKRD13B, CD74, CCDC188, MYZAP, C1D, TTPA, ST3GAL5, BATF3, L3MBTL3, MAMSTR, TOR1B, SERPINB2, KIFC2, RNF144A, GALC, MAL2, SLC19A3, KIF7, NFATC1, TMEM221, FXYD6, P4HA2, TTLL7, CFAP90, PLXND1, SATB2, IGSF9B, ELF4, FUT4, TRIB2, PLK2, ZMYND10, SLITRK5, FAT4, LRRCC1, HTR6, TACR2, CDK14, ITPA, PATE2, LARGE1, MOCS1, CLDN1, GASK1B, ABHD15, HTN1, FMN2, NSMAF, KCNK6, FERMT1, CFAP77, POU6F1, DKK1, ALCAM, ENTPD2, DDC, GIMAP8, ANO1, PLP2, IFI44L, TAF7L, JUN, LPAR3, CNNM2, PRDM6, SLC51B, GJA3, CSRP1, ADGRD2, ALDH3B1, ZDHHC19, GABBR2, AHCY, DPP4, MICAL2, ANG, SEMA3G, SH2D3A, TLR7, CLIC3, RASSF2, HES7, PDE2A, SH3BP5, PDGFA, MATN1, GNAT3, KCNQ3, FMO5, DCAF4, TFAP2E, EPHA8, CNTF, KCNH4, IMPDH1, IL27RA, NUTM1, GPR27, CYP4F2, DNAAF4, DOCK5, ABRACL, WSCD1, PODXL2, TAFA4, SHB, TRABD2A, STOX2, COBL, OTUD1, AZI2, NKX2-3, PPIC, FRRS1L, CORO6, TOP1MT, CCDC69, TEC, LRRK1, ALPL, CHRD, TP53INP2, MEIOC, ACSS1, CDC42EP3, NRG1, KCNH3, CACNA1H, MTTP, PCDHB10, ADAP2, MANEAL, SMARCD3, NPTX2, CSPG5, CLDN16, PTGER3, NKX1-2, PRPS2, GFUS, PODXL, GCOM1, TSPAN13, TBR1, DENND2A, CD55, VPS16, FBXO32, SGMS2, CTSZ, NKX3-1, NCOA3, ISM1, STAB1, CCNO, CCDC102B, FAM114A1, SACK1H, CDH23, FGD4, NPAS1, TNFRSF19, DOK6, LRRC7, FAM174B, TLL2, ANKRD29, MNX1, VEGFC, BMP7, HIC1, CHMP4C, TMX4, FSTL3, SOX7, SYCP2, AKR1C1, TDRD3, FOXO6, MB21D2, CDC50A, SLC41A2, CA12, TFR2, NECTIN1, C1QTNF1, NKX2-5, ALPK3, VASH2, P2RX6, PFKP, EEF1D, LGI4, TIMP1, WASHC5, VILL, GRIN2B, TRIM7, IGSF11, PREX1, CRACR2B, INKA1, CABYR, MRAP2, FBXL16, SPATA13, SEMA7A, FABP5, ADCY8, KLC3, HES2, ERFL, CPEB2, ECHDC2, ZFYVE28, AK4, GRM4, NRXN2, TOX2, ZNF367, HPSE, AHNAK, KCNC4, MORC4, RFTN1, MDK, ATXN3L, DDN, EPB41L4A, TAOK3, SHISA4, ATP1B1, SMPDL3B, CPT1A, LINGO1, UNC93B1, PKP2, PCDHGA4, TAF4B, SLC27A2, NDRG1, GOLGA1, LEMD3, LIN7A, MEOX1, IL6R, ANKMY2, IL12RB2, PLD1, LRRC73, CAMK2N1, SMPDL3A, MDFIC, A4GALT, SHISAL1, NAV1, METRNL, PAPPA, TRABD2B, PRKCA, SP6, SERINC2, OTOP2, PMAIP1, VWA5B2, HYLS1, TNFSF14, EPHA6, SHTN1, GCG, RTKN2, NPFFR2, HTR1F, TMEM79, MEGF11, SH2B2, MET, ADAMTS15, WNT7B, CFAP65, SPON2, LARGE2, TTC6, STOM, CNIH3, ADGRF4, SLC39A4, TRNP1, MAP3K15, IRAK4, PSD4, CHRM4, AMIGO2, SYN1, ITPR2, KCNG1, LRRC4C, SOSTDC1, CYP26B1, PIK3AP1, KCTD12, SLC16A12, RIPPLY2, CFAP92, DCLK2, GREM2, SLC24A4, ITGB3, SCN5A, PMEPA1, NHSL1, AKAP12, PRPH, ARHGEF3, POU1F1, CCDC74A, GLMP, COMP, EDA, FGD3, SGCA, KCNJ11, ALOX12B, ZNF365, ITPR3, GABRQ, PRKCB, FBN1, MCUB, PHACTR3, LPXN, KANK1, GPD1L, AGTR1, DMKN, BAIAP3, KANK3, LMX1B, TRIM58, ALDH1A3, UNC13C, DAGLA, EML6, MYO6, FOXD2, SHROOM2, INHBA, FAS, DTX4, IGDCC4, RNF24, GPR176, FAM111A, SMC1B, TAFA1, ARHGAP22, TSHZ3
Column: pone.0318740.s004.xlsx-Upregulated_genes-Gene_Name

Paper: PMC11892817 (part 1 of 3)
